Paper: PMC11463111
Gene lists read by software from the paper's tables and supplementary files (Rummagene). Names were converted to human gene symbols, whatever the organism studied; row order is not kept.

Column: 13293_2024_654_MOESM1_ESM.xlsx-Autosomes_XXvs46_XX-SYMBOL; 13293_2024_654_MOESM1_ESM.xlsx-Autosomes_XXvs46_XX-ENSEMBL
Genes (45): ADAMTS10 BCLAF1 CEP152 CPLANE1 ECPAS EIF2AK4 ENOSF1 FAM120AOS FAM76B GALNT1 GGT7 GMFB GOLGB1 GPATCH2L HECTD1 IFT88 INTS15 KCNC4 KLHL24 LFNG MFSD12 NAA50 NOSIP OBSCN PIK3CA PLA2G6 RASGRP2 RB1 RGCC RINL RNF182 SDR39U1 SLC30A9 SLC35H1 SLC39A6 SLC44A1 SPIDR STK24 TM9SF3 TNFRSF25 TNKS2 UBASH3B VPS41 VPS54 ZNF532

Column: 13293_2024_654_MOESM1_ESM.xlsx-Autosomes_XXvs46_XY-SYMBOL; 13293_2024_654_MOESM1_ESM.xlsx-Autosomes_XXvs46_XY-ENSEMBL
Genes (59): ADA AK2 AKR1C3 ARMC2 ARVCF BEND7 BYSL C9orf72 CACNA1E CDKN2C CEACAM6 CERCAM CNKSR3 CNTNAP3C CRIM1 CX3CR1 DEFA4 DHRS9 DICER1 DMAC2 DPEP3 ELANE ERBB2 GOLM2 GPAT2 IL2RB INTS15 IQCN KATNBL1 KLHL24 KLRF1 LFNG MAK MAPRE3 MLC1 MPO MRC1 NAALADL1 NMUR1 OPLAH PCDH1 PRF1 PTGFRN SERPINE2 SFMBT2 SH2D1B SIPA1L1 SLC35B2 SLC9D1 SMAD7 SPON2 SPOUT1 TBX21 TRIM2 TSPEAR TSPOAP1 TTC38 VGLL4 WDFY2

Column: 13293_2024_654_MOESM1_ESM.xlsx-chrX_XXvs46_XY-SYMBOL; 13293_2024_654_MOESM1_ESM.xlsx-chrX_XXvs46_XY-ENSEMBL
Genes (19): CA5B CDK16 CXorf38 DDX3X EIF1AX EIF2S3 ERCC6L GTPBP6 HEPH KDM5C KDM6A MAP7D2 PUDP RPS4X SMC1A TXLNG UBA1 ZFX ZRSR2

Column: 13293_2024_654_MOESM1_ESM.xlsx-chrY_XXvs46_XY-SYMBOL; 13293_2024_654_MOESM1_ESM.xlsx-chrY_XXvs46_XY-ENSEMBL; 13293_2024_654_MOESM1_ESM.xlsx-chrY_XXvs47_XXY-SYMBOL; 13293_2024_654_MOESM1_ESM.xlsx-chrY_XXvs47_XXY-ENSEMBL
Genes (7): DDX3Y EIF1AY KDM5D NLGN4Y TMSB4Y USP9Y UTY

Column: 13293_2024_654_MOESM1_ESM.xlsx-Autosomes_XXvs47_XXY-SYMBOL; 13293_2024_654_MOESM1_ESM.xlsx-Autosomes_XXvs47_XXY-ENSEMBL
Genes (27): ADTRP AKR1C3 C4BPA CEP152 CNKSR3 CNTNAP3B CNTNAP3C CSMD1 DAAM2 DHRS3 DHRS9 GOLGA8N IRS2 ISL2 MICU2 PDE3B PIGB PKP4 PPTC7 RELL1 SERPINE2 SFMBT2 SLC31A2 SMAP2 TPST1 WDFY2 WHR1

Column: 13293_2024_654_MOESM1_ESM.xlsx-chrX_XXvs47_XXY-SYMBOL; 13293_2024_654_MOESM1_ESM.xlsx-chrX_XXvs47_XXY-ENSEMBL
Genes (12): AKAP17A ARSD ASMTL CD99 GTPBP6 P2RY8 PLCXD1 PPP2R3B PRKX RPGR SLC25A6 ZBED1

Column: 13293_2024_654_MOESM1_ESM.xlsx-Autosomes_46_XXvs46_XY-SYMBOL
Genes (892): AAMP ABCA13 ABCA7 ABCE1 ABCF1 ABHD10 ABHD17B ABI3 ABRAXAS2 ACAA1 ACAA2 ACAD10 ACAP1 ACBD5 ACER3 ACIN1 ACKR2 ACSL1 ACSL5 ADAMTS17 ADCY4 ADD2 ADGRG1 ADIPOR2 ADM ADNP AGAP1 AGER AGGF1 AGL AIM2 AKAP11 AKR1C3 ALDH1A2 ALDH1B1 ALG2 ALKBH3 ALPK1 ALPK3 ALPL ALS2CL AMDHD2 AMN1 AMOTL1 ANK3 ANKAR ANKRD11 ANKRD55 ANO9 ANXA1 AP1B1 APOBEC3A APPL1 ARF6 ARHGAP15 ARHGAP26 ARHGAP27 ARHGAP45 ARHGAP9 ARHGEF11 ARHGEF28 ARID3B ARL2BP ARL4A ARL4C ARL8B ARMC2 ARPP19 ARSA ASCL2 ASPRV1 ATG14 ATG16L2 ATG9B ATL3 ATMIN ATP1B2 ATP5F1A ATP5F1C ATP5PB ATP5PF ATP6V0A1 ATP6V0A2 ATRN ATXN7 AVIL AXIN2 AZU1 B3GAT1 B3GNT8 B3GNT9 BAG5 BAZ1B BBIP1 BCKDHA BCL2L15 BCL3 BCL6 BET1L BICDL2 BIN3 BLCAP BMERB1 BORCS8 BPI BRI3BP BTAF1 BZW1 C11orf58 C17orf107 C19orf25 C1orf21 C1orf216 C2orf69 C3orf38 CA1 CA4 CACNA1E CACNA1I CACNA2D2 CADM4 CALM2 CALU CAND1 CANX CAPNS1 CARS2 CASC3 CASP4 CBX7 CCDC17 CCDC71L CCDC82 CCDC92 CCL3 CCL4 CCL5 CCM2 CCNL1 CCT6A CD226 CD244 CD274 CD82 CD8A CDC5L CDH26 CDK14 CEACAM3 CEACAM6 CEACAM8 CEBPG CELF2 CELSR2 CEP20 CEP295NL CEP57 CEP78 CERCAM CFAP58 CFAP70 CHAMP1 CHD9 CHMP1A CHRAC1 CILK1 CKAP5 CLASRP CLDN15 CLDN9 CLDND2 CLEC18A CLEC1A CLINT1 CLK3 CLPX CMKLR1 CMPK1 CMTM1 CMTM7 CMTR2 CNOT3 CNOT6L CNTNAP1 CNTNAP3 CNTNAP3C COL24A1 COL8A2 COMMD2 COMMD6 COPG2 COPS4 COXFA4 CPLANE1 CPNE3 CPSF2 CPTP CREB5 CRELD2 CRISP3 CRTAM CSAD CSF3R CTNNBL1 CTR9 CTSE CTSG CTSO CUL1 CUL5 CWC22 CX3CR1 CXXC4 CYBC1 CYCS CYP2R1 CYSTM1 CYTH1 CYTH4 DACT1 DBI DCAF17 DCAF4L1 DCLRE1A DCPH1 DDOST DDX17 DDX21 DDX43 DDX56 DEFA1 DEFA3 DEFA4 DEK DENND3 DENND4B DENND5A DGCR2 DGKA DGLUCY DHCR24 DHRS13 DHX29 DHX34 DIPK2A DIS3 DIS3L DISC1 DNA2 DNAJB11 DNAJC10 DNASE1 DNASE1L2 DNMT3A DNTTIP2 DOCK4 DPEP2 DPY30 DPYSL2 DRC8 DRICH1 DTHD1 DTX2 EEIG1 EFCAB12 EFR3A EGLN2 EIF2AK4 EIF3A EIF4A1 ELAC1 ELANE ELL ELMO1 ELOA EMB ENOSF1 ENPP4 ENPP5 ENTPD7 ENY2 EOMES EPHB1 EPHB4 EPOR EPPK1 ERG ETV3 EVC2 EXOC5 EZH1 F2R FAABTP FAM153A FAM174B FAM20B FAM217B FAM53C FAM76B FAM89B FASLG FBXL13 FBXO45 FCGR1A FCGR2A FCGR2B FCGR3B FCRL6 FFAR2 FGD3 FGFBP2 FHDC1 FHIP1B FLCN FLOT1 FLT3 FLT3LG FLT4 FOXP1 FPR2 FRAT2 FUCA1 FYB1 FYTTD1 G3BP2 GABBR1 GABPA GADD45B GALNS GALNT1 GALNT14 GAPT GBGT1 GDPD3 GFOD1 GGA1 GGH GK5 GLO1 GLRX3 GLUD1 GNLY GNPTAB GOLM1 GPA33 GPATCH11 GPSM3 GRAMD1A GRAP GRAPL GRK3 GRSF1 GSAP GTF2H2 GTPBP1 GZMA GZMB GZMH H1-6 H2BC18 H3-7 HADHA HAUS4 HCAR2 HCAR3 HDAC4 HECTD1 HENMT1 HGD HGS HIVEP3 HMGB1 HMGN3 HMGXB4 HNRNPA0 HNRNPAB HSF4 HSP90B1 HSPA4 HSPA6 HSPB1 HYCC1 IARS2 IBTK ICE1 ID2 IDH3A IFITM2 IGFLR1 IL1B IL1R1 IL2RB IL31RA IL4R IMMT IMPA1 IMPACT INTS13 IRAG1 IRF7 IRGM ITGA10 ITGA4 ITGAX JAK3 JAKMIP1 JUNB KATNBL1 KCNC4 KCNH2 KCNJ2 KCTD3 KDM6B KHDRBS1 KIAA0319 KIAA1143 KIF5B KIFAP3 KLF10 KLF2 KLHL11 KLHL36 KLHL6 KLHL9 KLRC4 KLRD1 KLRF1 KLRK1 KPNA2 KPNA3 KRCC1 KREMEN1 KRR1 KTN1 KXD1 LAMTOR4 LCN2 LCP2 LDLRAD4 LEF1 LENG8 LIG4 LILRB3 LIMK2 LIMS2 LINGO2 LINS1 LIPA LNPEP LOC400499 LOC728392 LPAR2 LRCH4 LRG1 LRRC14 LRRC4 LRRC56 LRWD1 LSMEM1 LTAP1 LTB LTF LTO1 LYVE1 M6PR MAB21L3 MAEA MAGOH MAML2 MAN1A2 MAP3K11 MAPKBP1 MAPRE2 MAPRE3 MARK4 MARS1 MAU2 MBOAT7 MEX3C MFSD12 MGAM2 MGAT2 MIOS MIS18BP1 MKLN1 MLC1 MMP25 MMP8 MNAT1 MNMIP1 MNT MPEG1 MPO MRC1 MRFAP1L1 MRNIP MROH1 MRPL16 MRPS18C MRS2 MTDH MTERF1 MTF2 MTG2 MTMR2 MTMR9 MUTYH MVP MYBL1 MYEF2 MYNN MYO18A MYO1G MZF1 NAA38 NAAA NABP1 NABP2 NAIP NANP NARF NARS1 NAT9 NCALD NCAM1 NDUFB5 NECAP2 NEDD1 NEXN NF2 NFAT5 NFATC2 NFKB2 NFKBIZ NHLRC1 NID1 NKG7 NLRP6 NOL4L NOSIP NR1H2 NR6A1 NRAS NSUN3 NSUN5 NUCLEOLIN NUDT19 NUDT3 NUDT5 NUS1 OARD1 OBSCN OGA OLFM4 OPLAH OPRL1 ORC6 OSM OXNAD1 PABPC1L PAG1 PAGR1 PAM16 PANK3 PANX1 PARD3B PBRM1 PCMT1 PDCD1LG2 PDGFRB PDIA3 PDIA6 PDPK1 PDSS1 PER3 PGGHG PGS1 PHF1 PIGB PIK3CA PIM3 PLA2G4B PLAC8 PLCH1 PLD6 PLIN4 PLIN5 PLLP PLPPR2 PLXDC1 PLXNA1 PNRC2 POFUT4 POGK POLR2B POLR2K PPM1G PPM1L PPP1R12B PPP1R3B PPP1R3E PPP2R5E PPP3CB PPP4R3B PRDX5 PRF1 PRMT2IP PRNP PRR5L PRXL2C PSMA4 PSMA6 PSMC2 PSMC5 PTCH1 PTOV1 PTP4A2 PTPN11 PTPN22 PTPN4 PTPRB PTTG1IP PTTG2 PYGM PYHIN1 QARS1 QNG1 QTGAL RAB43 RAD50 RANBP6 RAP1B RAP2A RAP2B RASGRP2 RBBP4 RBCK1 RBL2 RBM14 RBM47 RCAN1 RCHY1 RCN3 REC8 RECQL RELB RELT REM2 RERE RFC1 RFK RFX2 RFX7 RGCC RGPD2 RGS14 RGS9 RHPN1 RIPK3 RNASEL RNF115 RNF149 RNF168 RNF2 RNF24 RNF6 RO60 ROPN1L RPL17 RPL23 RPL7 RPN2 RPS24 RRAS2 RUNX1 RUNX3 RWDD1 RWDD2B S100A11 S1PR5 SAMD4B SASS6 SBNO2 SCAMP1 SCD SCML4 SCOC SCP2 SECISBP2 SEMA4B SEMA4D SEPTIN2 SERINC5 SERPINB6 SERPINB9 SET SGSM2 SH2B2 SHLD2 SIPA1L1 SIRT1 SLAMF7 SLC12A4 SLC12A9 SLC16A3 SLC19A1 SLC25A24 SLC26A8 SLC2A14 SLC30A1 SLC30A5 SLC30A7 SLC30A9 SLC35A1 SLC36A4 SLC39A6 SLC7A6 SLC9A8 SLC9D1 SMAD5 SMAD7 SMARCE1 SMC3 SMIM15 SNRNP35 SNRNP70 SNRPD1 SNRPE SNTB1 SNW1 SNX11 SOCS3 SOCS4 SORBS2 SORL1 SP110 SPN SPON2 SREBF1 SREK1 SSX2IP ST3GAL4 ST8SIA6 STARD3NL STARD4 STARD7 STAT5B STK35 STK39 STRAP STRIP1 STX16 SUB1 SUMO3 SUPT16H SUSD1 SYCP2L SYT11 SYT15 TAF11 TAF13 TAF5 TASOR TBC1D3B TBX21 TCIRG1 TDG TDP2 TES TGFA TGFBR2 TGFBR3 TGFBRAP1 THAP12 THOC5 TIMM17A TLR5 TLR9 TM4SF19 TM9SF3 TMCO1 TMCO6 TMEM119 TMEM140 TMEM158 TMEM165 TMEM170B TMEM181 TMEM222 TMEM234 TMEM255B TMEM272 TMEM63A TMEM68 TMEM71 TMEM79 TMEM80 TMEM88 TMUB2 TNFRSF1A TNFRSF25 TNFRSF4 TNKS2 TOMM20 TOMM34 TOP2B TP53BP1 TPMT TRADD TRAPPC12 TRAPPC14 TRIAP1 TRIM25 TRIM56 TRIM9 TSEN34 TSPEAR TSPYL5 TTC38 TTLL3 TUFT1 TWF1 U2AF1L4 UBASH3B UBE2J2 UBTD2 UHMK1 UMAD1 UNC119 UPK3B USO1 USP16 USP28 USP47 VAMP2 VDAC1 VDAC3 VPS54 VRK2 VRK3 WBP4 WWOX XPO6 YBEY YTHDF2 YWHAG YWHAQ ZBED4 ZBTB11 ZBTB21 ZBTB38 ZBTB44 ZC3H12C ZC3H15 ZC3H3 ZC3HAV1 ZCCHC17 ZDHHC20 ZEB1 ZFP36 ZFP36L1 ZFR ZFTRAF1 ZFYVE27 ZHX1 ZMPSTE24 ZMYND11 ZMYND15 ZNF146 ZNF184 ZNF200 ZNF22 ZNF276 ZNF333 ZNF341 ZNF365 ZNF432 ZNF436 ZNF438 ZNF469 ZNF580 ZNF586 ZNF621 ZNF664 ZNF692 ZNF699 ZNF765 ZNF839 ZNF862 ZNF888 ZSCAN29 ZW10

Column: 13293_2024_654_MOESM1_ESM.xlsx-Autosomes_46_XXvs46_XY-ENSEMBL
Genes (895): AAMP ABCA13 ABCA7 ABCE1 ABCF1 ABHD10 ABHD17B ABI3 ABRAXAS2 ACAA1 ACAA2 ACAD10 ACAP1 ACBD5 ACER3 ACIN1 ACKR2 ACSL1 ACSL5 ADAMTS17 ADCY4 ADD2 ADGRG1 ADIPOR2 ADM ADNP AGAP1 AGER AGGF1 AGL AIM2 AKAP11 AKR1C3 ALDH1A2 ALDH1B1 ALG2 ALKBH3 ALPK1 ALPK3 ALPL ALS2CL AMDHD2 AMN1 AMOTL1 ANK3 ANKAR ANKRD11 ANKRD55 ANO9 ANXA1 AP1B1 APOBEC3A APPL1 ARF6 ARHGAP15 ARHGAP26 ARHGAP27 ARHGAP45 ARHGAP9 ARHGEF11 ARHGEF28 ARID3B ARL2BP ARL4A ARL4C ARL8B ARMC2 ARPP19 ARSA ASCL2 ASPRV1 ATG14 ATG16L2 ATG9B ATL3 ATMIN ATP1B2 ATP5F1A ATP5F1C ATP5PB ATP5PF ATP6V0A1 ATP6V0A2 ATRN ATXN7 AVIL AXIN2 AZU1 B3GAT1 B3GNT8 B3GNT9 BAG5 BAZ1B BBIP1 BCKDHA BCL2L15 BCL3 BCL6 BET1L BICDL2 BIN3 BLCAP BMERB1 BORCS8 BPI BRI3BP BTAF1 BZW1 C11orf58 C17orf107 C19orf25 C1orf21 C1orf216 C2orf69 C3orf38 CA1 CA4 CACNA1E CACNA1I CACNA2D2 CADM4 CALM2 CALU CAND1 CANX CAPNS1 CARS2 CASC3 CASP4 CBX7 CCDC17 CCDC71L CCDC82 CCDC92 CCL3 CCL4 CCL5 CCM2 CCNL1 CCT6A CD226 CD244 CD274 CD82 CD8A CDC5L CDH26 CDK14 CEACAM3 CEACAM6 CEACAM8 CEBPG CELF2 CELSR2 CEP20 CEP295NL CEP57 CEP78 CERCAM CFAP58 CFAP70 CHAMP1 CHD9 CHMP1A CHRAC1 CILK1 CKAP5 CLASRP CLDN15 CLDN9 CLDND2 CLEC18A CLEC1A CLINT1 CLK3 CLPX CMKLR1 CMPK1 CMTM1 CMTM7 CMTR2 CNOT3 CNOT6L CNTNAP1 CNTNAP3 CNTNAP3C COL24A1 COL8A2 COMMD2 COMMD6 COPG2 COPS4 COXFA4 CPLANE1 CPNE3 CPSF2 CPTP CREB5 CRELD2 CRISP3 CRTAM CSAD CSF3R CTNNBL1 CTR9 CTSE CTSG CTSO CUL1 CUL5 CWC22 CX3CR1 CXXC4 CYBC1 CYCS CYP2R1 CYSTM1 CYTH1 CYTH4 DACT1 DBI DCAF17 DCAF4L1 DCLRE1A DCPH1 DDOST DDX17 DDX21 DDX43 DDX56 DEFA1 DEFA3 DEFA4 DEK DENND3 DENND4B DENND5A DGCR2 DGKA DGLUCY DHCR24 DHRS13 DHX29 DHX34 DIPK2A DIS3 DIS3L DISC1 DNA2 DNAJB11 DNAJC10 DNASE1 DNASE1L2 DNMT3A DNTTIP2 DOCK4 DPEP2 DPY30 DPYSL2 DRC8 DRICH1 DTHD1 DTX2 EEIG1 EFCAB12 EFR3A EGLN2 EIF2AK4 EIF3A EIF4A1 ELAC1 ELANE ELL ELMO1 ELOA EMB ENOSF1 ENPP4 ENPP5 ENTPD7 ENY2 EOMES EPHB1 EPHB4 EPOR EPPK1 ERG ETV3 EVC2 EXOC5 EZH1 F2R FAABTP FAM153A FAM174B FAM20B FAM217B FAM53C FAM76B FAM89B FASLG FBXL13 FBXO45 FCGR1A FCGR2A FCGR2B FCGR3B FCRL6 FFAR2 FGD3 FGFBP2 FHDC1 FHIP1B FLCN FLOT1 FLT3 FLT3LG FLT4 FOXP1 FPR2 FRAT2 FUCA1 FYB1 FYTTD1 G3BP2 GABBR1 GABPA GADD45B GALNS GALNT1 GALNT14 GAPT GBGT1 GDPD3 GFOD1 GGA1 GGH GK5 GLO1 GLRX3 GLUD1 GNLY GNPTAB GOLM1 GPA33 GPATCH11 GPSM3 GRAMD1A GRAP GRAPL GRK3 GRSF1 GSAP GTF2H2 GTPBP1 GZMA GZMB GZMH H1-6 H2BC18 H3-7 HADHA HAUS4 HCAR2 HCAR3 HDAC4 HECTD1 HENMT1 HGD HGS HIVEP3 HMGB1 HMGN3 HMGXB4 HNRNPA0 HNRNPAB HSF4 HSP90B1 HSPA4 HSPA6 HSPB1 HYCC1 IARS2 IBTK ICE1 ID2 IDH3A IFITM2 IGFLR1 IL1B IL1R1 IL2RB IL31RA IL4R IMMT IMPA1 IMPACT INTS13 IRAG1 IRF7 IRGM ITGA10 ITGA4 ITGAX JAK3 JAKMIP1 JUNB KATNBL1 KCNC4 KCNH2 KCNJ2 KCTD3 KDM6B KHDRBS1 KIAA0319 KIAA1143 KIF5B KIFAP3 KLF10 KLF2 KLHL11 KLHL36 KLHL6 KLHL9 KLRC4 KLRD1 KLRF1 KLRK1 KPNA2 KPNA3 KRCC1 KREMEN1 KRR1 KTN1 KXD1 LAMTOR4 LCN2 LCP2 LDLRAD4 LEF1 LENG8 LIG4 LILRB3 LIMK2 LIMS2 LINGO2 LINS1 LIPA LNPEP LOC124904411 LOC400499 LOC728392 LPAR2 LRCH4 LRG1 LRRC14 LRRC4 LRRC56 LRWD1 LSM3 LSMEM1 LTAP1 LTB LTF LTO1 LYVE1 M6PR MAB21L3 MAEA MAGOH MAML2 MAN1A2 MAP3K11 MAPKBP1 MAPRE2 MAPRE3 MARK4 MARS1 MAU2 MBOAT7 MEX3C MFSD12 MGAM2 MGAT2 MIOS MIS18BP1 MKLN1 MLC1 MMP25 MMP8 MNAT1 MNMIP1 MNT MPEG1 MPO MRC1 MRFAP1L1 MRNIP MROH1 MRPL16 MRPS18C MRS2 MTDH MTERF1 MTF2 MTG2 MTMR2 MTMR9 MUTYH MVP MYBL1 MYEF2 MYNN MYO1G MZF1 NAA38 NAAA NABP1 NABP2 NAIP NANP NARF NARS1 NAT9 NCALD NCAM1 NDUFB5 NECAP2 NEDD1 NEXN NF2 NFAT5 NFATC2 NFKB2 NFKBIZ NHLRC1 NID1 NKG7 NLRP6 NOL4L NOSIP NR1H2 NR6A1 NRAS NSUN3 NSUN5 NUCLEOLIN NUDT19 NUDT3 NUDT5 NUS1 OARD1 OBSCN OGA OLFM4 OPLAH OPRL1 OR2I1 ORC6 OSM OXNAD1 PABPC1L PAG1 PAGR1 PAM16 PANK3 PANX1 PARD3B PBRM1 PCMT1 PDCD1LG2 PDGFRB PDIA3 PDIA6 PDSS1 PER3 PGGHG PGS1 PHF1 PIGB PIK3CA PIM3 PLA2G4B PLAC8 PLCH1 PLD6 PLIN4 PLIN5 PLLP PLPPR2 PLXDC1 PLXNA1 PNRC2 POFUT4 POGK POLR2B POLR2K PPM1G PPM1L PPP1R12B PPP1R3B PPP1R3E PPP2R5E PPP3CB PPP4R3B PRDX5 PRF1 PRMT2IP PRNP PRR33 PRR5L PRXL2C PSMA4 PSMA6 PSMC2 PSMC5 PTCH1 PTOV1 PTP4A2 PTPN11 PTPN22 PTPN4 PTPRB PTTG1IP PTTG2 PYGM PYHIN1 QARS1 QNG1 QTGAL RAB43 RAD50 RANBP6 RAP1B RAP2A RAP2B RASGRP2 RBBP4 RBCK1 RBL2 RBM14 RBM47 RCAN1 RCHY1 RCN3 REC8 RECQL RELB RELT REM2 RERE RFC1 RFK RFX2 RFX7 RGCC RGPD2 RGS14 RGS9 RHPN1 RIPK3 RNASEL RNF115 RNF149 RNF168 RNF2 RNF24 RNF6 RO60 ROPN1L RPL17 RPL23 RPL7 RPN2 RPS24 RRAS2 RUNX1 RUNX3 RWDD1 RWDD2B S100A11 S1PR5 SAMD4B SASS6 SBNO2 SCAMP1 SCD SCML4 SCOC SCP2 SECISBP2 SEMA4B SEMA4D SEPTIN2 SERINC5 SERPINB6 SERPINB9 SET SGSM2 SH2B2 SHLD2 SIGLEC5 SIPA1L1 SIRT1 SLAMF7 SLC12A4 SLC12A9 SLC16A3 SLC19A1 SLC25A24 SLC26A8 SLC2A14 SLC30A1 SLC30A5 SLC30A7 SLC30A9 SLC35A1 SLC36A4 SLC39A6 SLC7A6 SLC9A8 SLC9D1 SMAD5 SMAD7 SMARCE1 SMC3 SMIM15 SNRNP35 SNRNP70 SNRPD1 SNRPE SNTB1 SNW1 SNX11 SOCS3 SOCS4 SORBS2 SORL1 SP110 SPN SPON2 SREBF1 SREK1 SSX2IP ST3GAL4 ST8SIA6 STARD3NL STARD4 STARD7 STAT5B STK35 STK39 STRAP STRIP1 STX16 SUB1 SUMO3 SUPT16H SUSD1 SYCP2L SYT11 SYT15 TAF11 TAF13 TAF5 TASOR TBC1D3B TBX21 TCIRG1 TDG TDP2 TES TGFA TGFBR2 TGFBR3 TGFBRAP1 THAP12 THOC5 TIMM17A TLR5 TLR9 TM4SF19 TM9SF3 TMCO1 TMCO6 TMEM119 TMEM140 TMEM158 TMEM165 TMEM170B TMEM181 TMEM222 TMEM234 TMEM255B TMEM272 TMEM63A TMEM68 TMEM71 TMEM79 TMEM80 TMEM88 TMUB2 TNFRSF1A TNFRSF25 TNFRSF4 TNKS2 TOMM20 TOMM34 TOP2B TP53BP1 TPMT TRADD TRAPPC12 TRAPPC14 TRIAP1 TRIM25 TRIM56 TRIM9 TSEN34 TSPEAR TSPYL5 TTC38 TTLL3 TUFT1 TWF1 U2AF1L4 UBASH3B UBE2J2 UBTD2 UHMK1 UMAD1 UNC119 UPK3B USO1 USP16 USP28 USP47 VAMP2 VDAC1 VDAC3 VPS54 VRK2 VRK3 WBP4 WWOX XPO6 YBEY YTHDF2 YWHAG YWHAQ ZBED4 ZBTB11 ZBTB21 ZBTB38 ZBTB44 ZC3H12C ZC3H15 ZC3H3 ZC3HAV1 ZCCHC17 ZDHHC20 ZEB1 ZFP36 ZFP36L1 ZFR ZFTRAF1 ZFYVE27 ZHX1 ZMPSTE24 ZMYND11 ZMYND15 ZNF146 ZNF184 ZNF200 ZNF22 ZNF276 ZNF333 ZNF341 ZNF365 ZNF432 ZNF436 ZNF438 ZNF469 ZNF580 ZNF586 ZNF621 ZNF664 ZNF692 ZNF699 ZNF765 ZNF839 ZNF862 ZNF888 ZSCAN29 ZW10

Column: 13293_2024_654_MOESM1_ESM.xlsx-chrX_46_XXvs46_XY-SYMBOL; 13293_2024_654_MOESM1_ESM.xlsx-chrX_46_XXvs46_XY-ENSEMBL
Genes (57): ARSD CA5B CD40LG CD99 CDK16 CXorf38 CYBB DDX3X DGKK EIF1AX EIF2S3 ENOX2 ERCC6L FLNA GK HEPH HTATSF1 KDM5C KDM6A KLHL15 MAP7D2 MED14 MSL3 NAA10 NLGN3 OCRL OGT OPHN1 P2RY8 PBDC1 PHKA2 PIM2 PPP1R3F PRKX PUDP RBM3 RPS4X SEPTIN6 SLC25A43 SLC25A5 SMC1A SPIN4 SYAP1 TCEAL8 TFE3 TMEM164 TXLNG UBA1 UBQLN2 WWC3 XPNPEP2 ZBED1 ZBTB33 ZFP92 ZFX ZNF449 ZRSR2

Column: 13293_2024_654_MOESM1_ESM.xlsx-chrY_46_XXvs46_XY-SYMBOL; 13293_2024_654_MOESM1_ESM.xlsx-chrY_46_XXvs46_XY-ENSEMBL
Genes (9): DDX3Y EIF1AY KDM5D NLGN4Y RPS4Y1 TMSB4Y USP9Y UTY ZFY

Column: 13293_2024_654_MOESM3_ESM.xlsx-Autosomes_XXvs46_XX-overlapping_genes
Genes (23): ADAMTS7 ASB7 CACHD1 CCDC7 CCND3 COL27A1 COL5A2 CRK DCC EBF4 GFOD2 GIT2 LRP5 OTOGL PCNX1 PNP RASAL2 ROBO1 SOX5 TAFA2 TBK1 TRIM5 UNC5D

Column: 13293_2024_654_MOESM3_ESM.xlsx-Autosomes_XXvs46_XY-overlapping_genes
Genes (27): ATG16L1 C3 CDH4 CDK19 CELSR1 EBF4 ESYT2 FGF14 GFOD2 INPP5E KCNN3 MAPT MDFI MYO1E NBR1 NRG3 NSF PIEZO2 PPP1R3G RASAL2 RRAS ST14 SYN3 THADA TJP1 TOP6BL UNC5D

Column: 13293_2024_654_MOESM3_ESM.xlsx-chrX_XXvs46_XY-overlapping_genes
Genes (215): ACOT9 ACSL4 AFF2 ALAS2 AMER1 AMMECR1 AR ARHGAP6 ARR3 ARX ASB11 ATP11C ATP6AP2 ATRX BCAP31 BCOR BCORL1 BEX4 BTK CA5B CASK CCDC120 CCNB3 CD40LG CD99L2 CDK16 CDKL5 CFAP47 CHIC1 CLCN4 CLCN5 CNKSR2 COL4A5 CT45A8 CT45A9 CTPS2 CXorf58 CYSLTR1 DCAF8L2 DDX3X DLG3 DMD DOCK11 EDA EFHC2 EFNB1 EGFL6 EIF1AX ENOX2 EOLA2 ERAS F8 FAAH2 FAM120C FAM156B FAM50A FAM9B FAM9C FGD1 FGF13 FRMD7 FRMPD3 FRMPD4 GABRA3 GLOD5 GNL3L GPC3 GPC4 GPM6B GPR143 GPR173 GRIA3 GRIPAP1 GUCY2F HCFC1 HDAC6 HDX HPRT1 HTATSF1 HTR2C HUWE1 IGBP1 IGSF1 IKBKG IL13RA1 IL1RAPL1 IL1RAPL2 INTS6L JADE3 KANTR KCND1 KDM6A KIAA1210 KIF4A KLF8 KLHL13 KRABD4 LONRF3 LUZP4 MAGEA11 MAGEB3 MAOB MAP3K15 MAP7D2 MECP2 MED12 MED14 MID1 MMGT1 MORC4 MOSPD2 MSL3 NALF2 NBDY NEXMIF NHS NHSL2 NKRF NONO NOX1 NRK NSDHL NUP62CL NXF2 OFD1 OGT OPHN1 OPN1MW OTUD5 PAGE1 PAGE4 PCDH19 PCYT1B PDK3 PDZD11 PFKFB1 PHEX PHF8 PHKA1 PHKA2 PLAC1 PLS3 PLXNB3 PNCK PNMA3 PNMA5 PNMA6E POLA1 PPEF1 PQBP1 PRDX4 PRKX PRPS2 PUDP RAB9A RAI2 RBM41 RBMX2 REPS2 RGN RNF128 RRAGB SCML1 SCML2 SH3KBP1 SHROOM2 SHROOM4 SLC16A2 SLC25A43 SLC35A2 SLC38A5 SLC9A6 SLC9A7 SMARCA1 SMC1A SMS SRPK3 SRPX2 STARD8 TAB3 TAF1 TBC1D25 TBL1X TCEAL2 TCEAL9 TENT5D TEX11 TFE3 TKTL1 TLR7 TMEM164 TMEM185A TRPC5 VEGFD WAS WDR13 WDR44 WDR45 WNK3 WWC3 XKRX YIPF6 ZC3H12B ZC4H2 ZCCHC12 ZDHHC15 ZMAT1 ZNF157 ZNF185 ZNF280C ZNF41 ZNF449 ZNF75D ZNF81 ZRSR2

Column: 13293_2024_654_MOESM3_ESM.xlsx-chrX_46_XXvs46_XY-overlapping_genes
Genes (214): ACOT9 ACSL4 AFF2 ALAS2 AMER1 AMMECR1 AR ARHGAP6 ARR3 ARX ASB11 ATP11C ATP6AP2 ATRX BCAP31 BCOR BCORL1 BEX4 BTK CA5B CASK CCDC120 CCNB3 CCNQ CD40LG CD99L2 CDK16 CDKL5 CFAP47 CHIC1 CLCN5 CNKSR2 COL4A5 CT45A8 CT45A9 CXorf58 CYSLTR1 DCAF8L2 DDX3X DLG3 DMD DOCK11 EDA EFHC2 EFNB1 EGFL6 ENOX2 EOLA2 ERAS F8 FAAH2 FAM120C FAM156B FAM50A FAM9B FGD1 FGF13 FRMD7 FRMPD3 FRMPD4 GABRA3 GLOD5 GNL3L GPC3 GPC4 GPM6B GPR143 GPR173 GRIA3 GRIPAP1 GUCY2F HCFC1 HDAC6 HDX HPRT1 HTATSF1 HTR2C IGBP1 IGSF1 IKBKG IL13RA1 IL1RAPL1 IL1RAPL2 INTS6L JADE3 KANTR KCND1 KDM6A KIAA1210 KIF4A KLF8 KLHL13 KRABD4 LONRF3 LUZP4 MAGEA11 MAGEB3 MAGIX MAOB MAP3K15 MAP7D2 MECP2 MED12 MED14 MID1 MMGT1 MORC4 MOSPD1 MOSPD2 MSL3 NALF2 NBDY NEXMIF NHS NHSL2 NKRF NONO NOX1 NRK NSDHL NUP62CL NXF2 OFD1 OGT OPHN1 OTUD5 PAGE1 PAGE4 PASD1 PCDH19 PCYT1B PDK3 PDZD11 PFKFB1 PHEX PHF8 PHKA1 PHKA2 PIM2 PLAC1 PLS3 PLXNB3 PNCK PNMA3 PNMA5 PNMA6E POF1B POLA1 PPEF1 PQBP1 PRDX4 PRPS1 PRPS2 PUDP RAB9A RAI2 RBM41 REPS2 RGN RNF128 RRAGB SCML1 SCML2 SH3KBP1 SHROOM2 SHROOM4 SLC16A2 SLC25A43 SLC35A2 SLC38A5 SLC9A6 SLC9A7 SMARCA1 SMC1A SMS SRPK3 SRPX2 STARD8 TAB3 TAF1 TBC1D25 TBL1X TCEAL2 TCEAL9 TENT5D TEX11 TFE3 TKTL1 TLR7 TMEM164 TMEM185A TRPC5 VEGFD WAS WDR13 WDR44 WDR45 WNK3 WWC3 XKRX YIPF6 ZC3H12B ZC4H2 ZCCHC12 ZDHHC15 ZMAT1 ZNF157 ZNF185 ZNF280C ZNF41 ZNF449 ZNF75D ZNF81 ZRSR2
